Paper: PMC7305345
Gene lists read by software from the paper's tables and supplementary files (Rummagene). Names were converted to human gene symbols, whatever the organism studied; row order is not kept.

Column: mmc2.xlsx-Sheet1-Unnamed_8
Caption: Supplementary Table 2
Genes (36): ALK ARX BICD2 BRINP1 CDH7 CDKAL1 CDON COL4A5 CRYAA DGKH DYNC2H1 EDA FCN2 GJD2 JAK2 LCE1C LOXL3 LRIT2 OR1J4 OTOG PARD3B PATL2 PLXNA1 POLE4 PPL PSMA1 SLC6A14 SPAG1 SPOCD1 STARD9 SYK TBL3 TDRD5 TMPRSS5 USP48 VIPR2

Column: mmc1.xlsx-Sheet1-Unnamed_8
Caption: Supplementary Table 1
Genes (40): AKAP1 ALB ARMC3 ATP1A4 C1S CACNA1E CEP290 CIC COQ10B CSMD1 CTNNB1 CTR9 CYP11B1 DCTN1 DNAH7 DNAJC13 DST FSCB HECTD4 IGDCC4 ITGB7 LYST MAP1A MUC16 PCDHB12 PCLO PDE1C PKDCC PLEKHH3 PTH1R RHBDF1 RNF39 SNRPB TBC1D4 TIMCC TRRAP UBAP1 WASF2 ZNF257 ZRANB3

Column: mmc3.xlsx-Sheet1-Unnamed_8
Caption: Supplementary Table 3
Genes (6): CATSPERT CYLC1 DNAJC10 NADK OR6V1 SPEG
